Paper: PMC5353576
Gene lists read by software from the paper's tables and supplementary files (Rummagene). Names were converted to human gene symbols, whatever the organism studied; row order is not kept.

Column: srep44500-s2.xls-miR-146-5p_predicted_targets-Human_ortholog_of_target_gene
Caption: Supplementary Table
Genes (189): ABL2, AMN, APPL1, AR, ARMC8, ATP5MF-PTCD1, BAG1, BAIAP2L1, BCORL1, BEND4, BRD4, BTG2, C17orf75, C8A, C9orf40, CASK, CBFA2T2, CD28, CD84, CDC14A, CDON, CELF1, CELF3, CLCN4, CNOT6L, CRNKL1, DCAF12, DCP1A, DCX, DENND2B, DEPTOR, DGKG, DLGAP2, DNAJB14, DNAL1, DOT1L, DTL, DUSP16, EDNRB, EHF, EIF4G2, EIF5A2, ERBB4, ESS2, FAM169A, FBXW2, GABPA, GARRE1, GDNF, GJC1, GOSR1, GPBP1, GRID1, HIC2, HIPK3, HNRNPD, HSPA4L, IMPG1, IRAK1, ITM2B, JAZF1, KCND3, KCNK10, KCTD15, KDM2B, KIF24, KIF26B, KLF4, KLF7, KMT2D, KPNA6, LCOR, LCP2, LIN28A, LIN7A, LIPA, LRRC15, LRRC8B, LSM11, LTB, MAFF, MAN1C1, MED1, MIDEAS, MMP16, MOSMO, MYO5A, MYO6, MYT1, NLGN1, NOTCH1, NOVA1, NPAS4, NRP2, NSD1, NUDT17, NUFIP2, NUMB, PAK3, PDIA3, PER1, PGP, PHOX2B, PIK3CB, PIP5K1B, POLR3H, POU3F2, PPP1R11, PRCP, PRRC1, PRX, PSEN1, PTCD1, PTGFRN, PTPRA, PTRH2, QKI, RARB, RCN2, RCSD1, REL, RFX7, RIMS2, RIPOR2, RNF4, ROBO1, RPAP2, RSPO2, RUNX1T1, SAMD10, SAMD8, SBSPON, SCN3B, SEC23IP, SEMA3G, SH3GL2, SIAH2, SKAP2, SLAMF8, SLC10A3, SLC39A1, SLC66A2, SLITRK3, SMAD4, SMARCA5, SMTNL2, SNX22, SORT1, SOX5, SP8, SRRD, SRRM4, STAU2, STC1, STRBP, SYT1, TAF9B, TANC2, TASOR, TCF21, TDRKH, TLCD5, TLR3, TM9SF2, TMEM120B, TMEM216, TMEM33, TNIK, TP53RK, TRAF6, TTL, TUBB6, UBE2G1, UBXN7, USP3, USP44, USP47, VASN, VPS52, VTI1B, WASF2, WHAMM, ZFAND2B, ZFYVE1, ZNF24, ZNF367, ZNF512B, ZNF532, ZNRF3

Column: srep44500-s2.xls-miR-99-5p_predicted_targets-Human_ortholog_of_target_gene
Caption: Supplementary Table
Genes (47): AGO2, AP1AR, ARHGEF12, BAZ2A, BMPR2, CDYL2, CEP85, CTDSPL, CYP26B1, EPDR1, ETV3, FGFR3, FZD5, FZD8, HOXA1, HS3ST2, HS3ST3B1, ICMT, IGF1R, INSM1, KBTBD8, KDM6B, LRRC8B, MBNL1, MTMR3, MTOR, NIPBL, NTRK3, NXF1, PPP3CA, RAVER2, RMND5A, RSBN1L, SEH1L, SIM1, SLC44A1, SMARCA5, SMARCD1, TAOK1, THAP2, TLCD5, TRIB1, TRIB2, TRIM71, TTC39A, ZBTB7A, ZZEF1

Column: srep44500-s2.xls-Table8_B-Common_targets_with_MN
Caption: Supplementary Table
Genes (1035): AAK1, AARD, ABCA5, ABCB10, ABCB7, ABCF2, ABI1, ABL2, ABR, ACBD6, ACSBG1, ACSL3, ACSL4, ACSL6, ACTR3B, ACVR2A, ADAM15, ADAMTSL3, ADCY2, ADD3, ADGRB3, ADGRL3, ADGRV1, ADORA1, AEBP2, AFF1, AGTRAP, AHCYL2, AIDA, AK4, AKAP1, AKAP5, AKIRIN1, ALDH5A1, ALDH6A1, ALS2, ALYREF, AMER1, AMMECR1, AMOT, AMOTL2, ANAPC15, ANGEL2, ANK3, ANKLE2, ANKRD12, ANKRD17, ANKRD26, AP3B2, APBA2, APMAP, APP, ARAP2, ARB2A, ARFGEF2, ARHGAP12, ARHGAP18, ARHGAP19, ARHGAP42, ARID2, ARID4A, ARID4B, ARL14EP, ARMC10, ARMC8, ARMCX3, ASAH2, ASAP2, ASB1, ASIC1, ASTN1, ASXL1, ATF2, ATG2B, ATL2, ATL3, ATM, ATP13A3, ATP6AP1, ATP6AP2, ATP6V0A2, ATP8A1, ATRN, ATRX, ATXN1, ATXN3, ATXN7, AVL9, AXIN1, AZI2, AZIN1, B3GALNT2, B3GAT1, B3GNT5, B4GALT4, BACE2, BACH2, BBIP1, BCAP29, BCL2, BDH1, BDP1, BEND4, BEND6, BEX2, BEX4, BHLHE41, BLTP3A, BLTP3B, BMP2K, BRD3, BRK1, BROX, BRWD3, BSN, BTAF1, BTF3L4, BTRC, C1D, C2CD3, C2CD5, CABIN1, CACNA1A, CACUL1, CADM1, CADM2, CAMK2D, CAMK2G, CAMK4, CAMSAP1, CAMTA1, CANX, CAPRIN1, CARMIL1, CASK, CAV1, CAV2, CBFA2T2, CBX3, CBX5, CCDC117, CCDC149, CCDC82, CCDC85A, CCDC85B, CCDC88A, CCDC88C, CCDC93, CCND3, CCNJ, CCSER2, CCZ1, CD2AP, CD44, CDADC1, CDC5L, CDIP1, CDIPT, CDK13, CDK19, CDK8, CDKL2, CDKN2AIP, CDON, CELF2, CELF4, CELSR1, CEMIP2, CEP104, CEP128, CEP135, CEP152, CEP170B, CEP19, CEP350, CETN2, CHD1L, CHD5, CHD6, CHIC1, CHL1, CHM, CHMP3, CHPF, CHRNA4, CHST11, CHUK, CILK1, CISD2, CLCC1, CLCN3, CLDN12, CLIP4, CLOCK, CLPB, CLSPN, CLSTN2, CLU, CMIP, CMTM4, CNOT2, CNTN1, COA5, COG3, COG7, COL4A5, COP1, CPEB2, CPPED1, CPT1C, CREB1, CREBBP, CREBRF, CRNKL1, CSF1, CSGALNACT2, CSTF2, CTDSPL2, CTNNA2, CTNNA3, CTSO, CUEDC1, CUL4B, CUL5, CX3CL1, CXADR, CYBRD1, CYCS, CYFIP1, CYLD, CYRIA, DAB1, DAB2IP, DBN1, DBNDD2, DCAF10, DCC, DCLK2, DCUN1D1, DCX, DDR1, DDX10, DDX3X, DDX52, DEAF1, DENND2B, DENND4C, DENND5B, DENND6A, DEPDC5, DESI1, DESI2, DFFA, DHFR, DHX57, DLC1, DLG3, DMTF1, DMXL1, DMXL2, DNAJC27, DOCK11, DOCK4, DOT1L, DPH3, DPY19L3, DRC9, DSTYK, DYNLL2, DYRK1A, DZIP3, EFNA5, EGFR, EIF1AX, EIF4G1, ELAC1, ELAVL2, ELAVL4, ELOVL6, EMC2, EMC7, EMD, ENOX1, ENPP5, ENSA, ENTPD5, ENTR1, EPDR1, EPS8, ERAP1, ERC2, ESCO1, ETV4, FAM114A2, FAM120C, FAM135A, FAM184A, FAM199X, FAM219B, FAM76A, FAM81A, FASTKD4, FAT3, FAXC, FBXL17, FBXO32, FBXO9, FBXW2, FBXW7, FCHO2, FGF1, FGF12, FGF13, FGFR2, FGFR3, FGFRL1, FIG4, FMN2, FNBP1, FOXB1, FRAS1, FRMD3, FRYL, FSD1L, FUNDC2, FUT9, FZD3, G3BP2, GABPB2, GABRA2, GABRB3, GAD1, GALC, GALNT1, GASK1B, GBP7, GCC1, GCC2, GDPD1, GID8, GLDC, GLS, GNAL, GNB1, GNG12, GNG2, GNG4, GNL3L, GNPTAB, GOLGA2, GOLGA5, GOLGA7, GPAM, GPATCH2, GPATCH8, GPBP1L1, GPC4, GPC6, GPD1L, GPD2, GPM6B, GPRC5B, GPRIN1, GRIA2, GRIA3, GRM5, GSPT1, GTF2A1, GTF2I, GTF3C4, GTPBP10, GUCY1A2, GUF1, GUK1, HACD1, HADHB, HDAC1, HDAC6, HEATR1, HERC3, HERC4, HIVEP2, HMGB1, HMGB2, HMGN5, HNRNPD, HNRNPH2, HOMER1, HOMER2, HOXA7, HPS5, HS3ST3B1, HS6ST2, HSD17B10, HSPA4L, HTT, HUS1, HUWE1, IDS, IFT57, IFT80, IGBP1, IKBKG, ILDR2, INHBB, INKA2, INPP4A, INPPL1, INSR, INTS4, IPMK, IQGAP3, IRAK1, IRF2BPL, IRS1, IST1, ITGA3, ITGB8, ITPR1, ITPR2, ITSN1, ITSN2, IWS1, JADE1, JAKMIP2, JAZF1, JMY, KANSL1, KANSL3, KAT2B, KAT6B, KAT7, KCND3, KCNE5, KDM2B, KDM4C, KDM5C, KDM6A, KIF11, KIF16B, KIF21A, KIF23, KIF26B, KIF2A, KIF7, KMT5B, KNSTRN, LAMTOR4, LAS1L, LDB1, LETMD1, LGALSL, LIFR, LIMK2, LIN52, LIX1, LMO4, LPAR1, LPIN1, LRCH1, LRP11, LRP8, LRRC40, LRRCC1, LRRK2, LRRN1, LSM11, LSM6, LTN1, LUC7L2, MACF1, MAGEE1, MAGI1, MAGI2, MAGI3, MAGT1, MAN1C1, MAN2B2, MAOA, MAP1B, MAP3K12, MAP3K7, MAP4, MAP6, MAP7D2, MAP9, MAPK10, MAPK14, MAPK9, MARK2, MBNL1, MBOAT2, MCM3AP, MCMBP, MDGA2, ME1, MECP2, MED1, MED13L, MED14, MED9, MEIS1, MEIS2, METTL14, METTL16, MFAP3L, MGA, MGAT1, MGAT4A, MGLL, MIA2, MIA3, MID2, MIER1, MIGA1, MIMS1, MINK1, MLLT3, MME, MMGT1, MMUT, MNT, MOB4, MON2, MPC1, MPC2, MRAS, MRPL17, MRPL48, MSRB3, MTA3, MTCL3, MTF1, MTHFD1, MTMR10, MTSS1, MVB12B, MYEF2, MYL12A, MYO1B, MYRIP, N4BP2L2, NAA30, NAB1, NABP2, NACC2, NAPG, NAT10, NAT14, NAV2, NBEAL1, NCALD, NCAPG, NCAPH2, NCOA1, NCOA2, NCOA4, NDE1, NDFIP2, NDUFA1, NECTIN3, NEDD4L, NEFH, NEGR1, NEMF, NETO2, NFASC, NFIB, NFIC, NFS1, NFXL1, NHSL1, NIN, NLN, NNT, NOL10, NOLC1, NOTCH1, NOTCH2, NOTCH3, NOVA2, NPAS3, NR1D2, NRBP2, NRIP3, NRP2, NRXN1, NRXN3, NSD3, NUAK1, NUFIP2, NUP210, NYAP1, OGT, OLIG2, OSBPL3, OSBPL8, OTUD4, OTUD7B, OXR1, P2RX7, PAK3, PALD1, PALS1, PAWR, PAX6, PBX1, PCDH10, PCDH11X, PCDH17, PCF11, PCMTD1, PCMTD2, PCNX4, PDCD4, PDE4DIP, PDE7A, PDLIM5, PDP1, PDZD8, PEG10, PELI2, PEX13, PEX2, PFAS, PFKFB2, PFKM, PGAP1, PGM2L1, PGRMC1, PHACTR1, PHACTR2, PHC3, PHF20L1, PHF6, PHF8, PHKB, PHLPP1, PHYHIPL, PIK3C2A, PIK3R3, PIKFYVE, PIN4, PIP5K1C, PITHD1, PLCB1, PLCE1, PLCL1, PLEKHA2, PLEKHA5, PLK4, PLS3, PLXNA2, PMAIP1, PNPT1, POGZ, POLR3H, POU3F2, POU3F3, PPARGC1A, PPFIA2, PPL, PPM1E, PPM1K, PPP1R18, PPP1R37, PPP1R9A, PPP2R3A, PPP6R2, PPP6R3, PPTC7, PRDM2, PREPL, PRICKLE2, PRKCA, PRKD1, PRPF39, PRPS1, PRPS2, PRPSAP2, PRR18, PRRC2C, PRRG4, PRX, PRXL2A, PSAP, PSD3, PTBP3, PTGFR, PTPN14, PTPRA, PTPRD, PTPRK, PUM2, PUS7, PXDC1, R3HDM4, RAB23, RAB27B, RAB6A, RABGAP1L, RABGGTB, RALGAPA1, RALGPS2, RAP2B, RAP2C, RAPGEF2, RAPGEF4, RAPGEF6, RAPH1, RASAL2, RASL10B, RASSF4, RAVER2, RB1CC1, RBBP7, RBBP8, RBFOX1, RBL2, RBM10, RBM27, RBM28, RBM33, RBMX, RBPJ, RC3H1, RCAN1, RETREG1, RETREG3, RFX3, RFX4, RFX7, RGS12, RGS17, RHOBTB1, RIC3, RIF1, RIMKLB, RIMS2, RIOK2, RLIM, RNF111, RNF13, RNF144A, RNF146, RNF150, RNF152, RNF38, RNF44, RO60, ROBO2, RP9, RPAP3, RPGR, RPL10, RPL39, RPP14, RPRD2, RPS23, RPS6KA3, RPS6KA6, RRM2B, RSF1, RSRC1, RSRC2, RTCA, RTN2, RUSC2, RUVBL1, RYBP, RYK, S1PR1, SALL1, SALL3, SAMD8, SARDH, SAT1, SCAF4, SCAP, SCG2, SCLT1, SCN3B, SCOC, SDCCAG8, SEC14L1, SEH1L, SELENOI, SEMA3A, SEMA6A, SEMA6D, SENP2, SERTAD4, SETBP1, SFT2D2, SGO2, SH2B1, SH3BGRL, SH3KBP1, SHANK3, SHISA9, SHPRH, SHROOM2, SHROOM3, SIK3, SIPA1L1, SIRAL2, SKIL, SLAIN2, SLC1A2, SLC22A23, SLC24A3, SLC25A25, SLC25A5, SLC30A1, SLC30A7, SLC35A4, SLC35F3, SLC39A7, SLC43A2, SLC49A4, SLC4A4, SLC4A7, SLC5A3, SLC6A1, SLC6A15, SLC6A8, SLC71A2, SLC8A1, SLC9A6, SLIT1, SLIT2, SLIT3, SLK, SMARCA1, SMC1A, SMG7, SMIM13, SMIM14, SMIM15, SMIM7, SMOX, SNCAIP, SNRK, SNRPC, SNX19, SNX30, SOCS2, SOCS3, SOCS4, SON, SORBS1, SORBS2, SORCS1, SORL1, SOX6, SOX9, SPAG5, SPAG9, SPAST, SPATA13, SPATS2L, SPG11, SPTB, SPTBN1, SRBD1, SRCIN1, SREK1, SRGAP1, SRI, SRL, SRSF10, SRSF11, SSBP3, SSX2IP, STAG2, STARD4, STAU2, STEAP2, STIM2, STK38L, STK4, STON2, STOX2, STRBP, STRIP1, STRN3, STX16, STX17, STXBP6, SUCO, SVIP, SWI5, SYAP1, SYNGR1, SYNJ2BP, SYNM, SYNPO2, SYNRG, SYT1, SYT7, TAB3, TAF1, TAF3, TANC1, TANC2, TARDBP, TBC1D12, TBC1D19, TBC1D9, TCEA1, TCEAL8, TCEAL9, TCEANC2, TCF20, TCTN2, TDRKH, TENM3, TENT4A, TFE3, TGFB2, THSD7A, TIA1, TIAM2, TJP1, TJP2, TLCD3B, TLCD4, TLK2, TMA7, TMCO1, TMEM135, TMEM151B, TMEM170B, TMEM176B, TMEM183A, TMEM229B, TMEM33, TMEM47, TMOD1, TMPO, TMX2, TMX3, TNFAIP8, TNIK, TNRC6B, TNRC6C, TOR1AIP2, TPD52, TRABD2B, TRAF3, TRAF7, TRAPPC11, TRAPPC13, TRIM33, TRIM9, TRIP11, TRIP13, TRIP4, TRPM7, TRPS1, TSEN34, TSPAN6, TSPAN7, TSPYL2, TSSC4, TTC13, TTC19, TTC28, TTLL5, TUFT1, TULP4, U2SURP, UBA3, UBAC1, UBE2H, UBE2Q2, UBE2V2, UBE4A, UBN2, UBP1, UBQLN2, UBR2, UBR3, UCHL5, UFL1, UNC13B, UPF3B, USP14, USP19, USP31, USP32, USP6NL, USP9X, VANGL2, VCAN, VCF1, VEGFA, VIPAS39, VLDLR, VMA21, VPS13A, VPS13B, VPS37A, VPS50, VSNL1, VTI1A, WDR3, WDR35, WDR37, WDR41, WDR47, WIZ, WNT7A, WWC1, XIAP, XPO7, YAE1, YEATS2, YIPF6, YTHDF3, ZBTB10, ZBTB18, ZBTB4, ZBTB44, ZC2HC1A, ZC3H14, ZDBF2, ZDHHC21, ZFC3H1, ZFP62, ZFX, ZHX3, ZKSCAN8, ZMIZ2, ZZZ3
